Paper: PMC9631820
Gene lists read by software from the paper's tables and supplementary files (Rummagene). Names were converted to human gene symbols, whatever the organism studied; row order is not kept.

Column: fnut-09-1018349.nxml--Gene
Caption: primers were designed using Primer-BLAST on the National Center for Biotechnology Information (NCBI) website (**Table 1**)  Primer used for real-time PCRGLUT4LAT1LAT2SNAT1SNAT2ENT3SANT4VEGFAVEGFR2EAAT1EAAT2EAAT3PAT1CAT-1PEPT1GAPDH
Genes (12): SLC38A2, SLC2A4, VEGFA, SLC29A3, SLC1A2, SLC1A3, LAT2, SLC38A1, GAPDH, SLC15A1, KDR, SLC1A1
